Paper: PMC8323507
Gene lists read by software from the paper's tables and supplementary files (Rummagene). Names were converted to human gene symbols, whatever the organism studied; row order is not kept.

Column: v1.xml-Table_2-Unnamed_0
Genes (30): CXCR3, CD3E, KLRG1, ZBTB7B, CD28, CCR6, BCL6, IL2RA, PRDM1, AHR, TNFRSF18, FOXO1, CCR4, SPI1, EOMES, IL7R, RUNX3, B3GAT1, RORC, CD8A, IL6, CD27, CD4, TBX21, CDKN1B, CD3D, FOXP3, RORA, EGR1, GATA3

Column: v1.xml-Table_2-Unnamed_7
Genes (35): SPN, CTLA4, IL2, HAVCR2, BTLA, PDCD1, GZMB, RNF128, CD86, IL21, CD80, CD200R1, IL10, CD276, ITCH, CD96, CEACAM1, CD160, PVRIG, TIGIT, IL17A, ADORA2A, TNF, CD244, TNFRSF14, PVR, VSIR, LAG3, IFNG, TGFB1, CD274, PDCD1LG2, IL4, NECTIN2, VTCN1

Column: v1.xml-Table_3-Δage_mRNA
Genes (7): CD27, CD8A, LAG3, CD3E, FOXO1, TNFRSF14, HR

Column: v1.xml-Table_4-Unnamed_0
Genes (6): TNFRSF14, CD8A, TNF, FOXO1, LAG3, CD27
